Paper: PMC7125224
Source: Rummagene, which extracts columns of genes from supplementary tables. Genes are given as human symbols even where the study used another organism, and not in the table's order.

Column: 41598_2020_Article_62665.nxml--Gene_name
Caption: After exposure to normal glucose (5.5 mM glucose), high glucose (**2**)  Molecular and biological functions of the identified proteinsaTUBB2AEEF1DLMNAPPIBANXA2ATP5B
Genes (6): ATP5F1B EEF1D LMNA ANXA2 PPIB TUBB2A
